Paper: PMC10622662
Gene lists read by software from the paper's tables and supplementary files (Rummagene). Names were converted to human gene symbols, whatever the organism studied; row order is not kept.

Column: Table1.docx-0-Gene
Caption: Click here for additional data file
Genes (7): CYP2C19, DPYD, TPMT, CYP2C9, CYP3A5, MTHFR, NUDT15
